Source: Rummagene, which extracts columns of genes from supplementary tables. Genes are given as human symbols even where the study used another organism, and not in the table's order.

Genes (33): BAG6, CLIC1, C12orf57, F10, WHR1, PLEKHM1, F8, C6orf47, F7, C9, F9, DIO2, ATP5PF, C5, CD80, C6, F11, C3, C2, CENPX, GPANK1, MSH5, F5, NDUFA2, C7, UBA7, ARHGEF15, F2, ENPP3, MAB21L3, ACKR2, F3, C4A
Column: pnas.2423574122.sd01.xlsx-Figure4_B-culture_well

Paper: PMC11804611
